Paper: PMC8655914
Source: Rummagene, which extracts columns of genes from supplementary tables. Genes are given as human symbols even where the study used another organism, and not in the table's order.

Column: Table2.XLSX-Sheet1-Ferroptosis-related_genes
Caption: Click here for additional data file
Genes (239): ABCC1, ACO1, ACSF2, ACSL3, ACSL4, ACVR1B, AGPAT3, AIFM2, AKR1C1, AKR1C2, AKR1C3, ALB, ALOX12, ALOX12B, ALOX15, ALOX15B, ALOX5, ALOXE3, ANGPTL7, ANO6, ARRDC3, ASNS, ATF3, ATF4, ATG13, ATG16L1, ATG3, ATG4D, ATG5, ATG7, ATM, ATP5MC3, ATP6V1G2, AURKA, BACH1, BAP1, BECN1, BID, BMAL1, BNIP3, BRD4, CA9, CAPG, CARS1, CAV1, CBS, CD44, CDKN1A, CDKN2A, CDO1, CEBPG, CHAC1, CHMP5, CHMP6, CISD1, CISD2, CS, CXCL2, CYBB, DDIT3, DDIT4, DNAJB6, DPP4, DRD4, DRD5, DUOX1, DUOX2, DUSP1, EGFR, EGLN2, EIF2AK4, EIF2S1, ELAVL1, EMC2, ENPP2, EPAS1, FADS2, FANCD2, FBXW7, FH, FLT3, FTH1, FTL, FTMT, G6PD, GABARAPL1, GABARAPL2, GABPB1, GCH1, GCLC, GDF15, GLS2, GOT1, GPT2, GPX2, GPX4, HAMP, HBA1, HELLS, HERPUD1, HIC1, HIF1A, HILPDA, HMGB1, HMOX1, HNF4A, HRAS, HSD17B11, HSF1, HSPA5, HSPB1, IDH1, IFNG, IL33, IL6, IREB2, ISCU, JDP2, JUN, KEAP1, KLHL24, KRAS, LAMP2, LONP1, LPCAT3, LPIN1, LURAP1L, MAFG, MAP1LC3A, MAP3K5, MAPK1, MAPK14, MAPK3, MAPK8, MAPK9, MIOX, MT1G, MT3, MTDH, MTOR, MUC1, MYB, NCF2, NCOA4, NF2, NFE2L2, NFS1, NGB, NNMT, NOS2, NOX1, NOX3, NOX4, NOX5, NQO1, NRAS, OTUB1, OXSR1, PANX1, PCK2, PEBP1, PGD, PHKG2, PIK3CA, PLIN2, PLIN4, PML, PRDX1, PRDX6, PRKAA1, PRKAA2, PROM2, PSAT1, PTGS2, RB1, RELA, RGS4, RIPK1, RPL8, RRM2, SAT1, SCD, SCP2, SELENOS, SESN2, SETD1B, SIRT1, SLC1A4, SLC1A5, SLC2A1, SLC2A12, SLC2A14, SLC2A3, SLC2A6, SLC2A8, SLC38A1, SLC3A2, SLC40A1, SLC7A11, SLC7A5, SNX4, SOCS1, SP1, SQSTM1, SRC, SRXN1, STAT3, STEAP3, STMN1, TF, TFAP2C, TFR2, TFRC, TGFBR1, TLR4, TMBIM4, TNFAIP3, TP53, TP63, TRIB3, TSC22D3, TUBE1, TXNIP, TXNRD1, UBC, ULK1, ULK2, VDAC2, VEGFA, VLDLR, WIPI1, WIPI2, XBP1, YWHAE, YY1AP1, ZEB1, ZFP36, ZFP69B, ZNF419

Column: Table3.XLSX-免疫相关基因_ImmPort-Immune-related_genes
Caption: Click here for additional data file
Genes (448): ADA2, ADIPOQ, ADM, ADM2, AGRP, AGT, AIMP1, AMBN, AMELX, AMH, ANGPTL5, ANGPTL7, APLN, AREG, ARTN, AVP, AZU1, BDNF, BMP1, BMP10, BMP15, BMP2, BMP3, BMP4, BMP5, BMP6, BMP7, BMP8A, BMP8B, BTC, C3, C5, CALCA, CALCB, CAMP, CAT, CCK, CCL1, CCL11, CCL13, CCL14, CCL15, CCL16, CCL17, CCL18, CCL19, CCL2, CCL20, CCL21, CCL22, CCL23, CCL24, CCL25, CCL26, CCL27, CCL28, CCL3, CCL3L3, CCL4, CCL4L2, CCL5, CCL7, CCL8, CCN1, CCN2, CCN3, CD320, CD40LG, CD70, CDNF, CER1, CGA, CGB1, CGB2, CGB3, CGB5, CGB7, CGB8, CHGA, CHGB, CKLF, CLCF1, CLEC11A, CMA1, CMTM1, CMTM2, CMTM3, CMTM4, CMTM5, CMTM6, CMTM7, CMTM8, CNTF, CORT, CRH, CRIPTO, CRIPTO3, CSF1, CSF2, CSF3, CSH1, CSH2, CSHL1, CSPG5, CTF1, CTSG, CX3CL1, CXCL1, CXCL10, CXCL11, CXCL12, CXCL13, CXCL14, CXCL16, CXCL17, CXCL2, CXCL3, CXCL5, CXCL6, CXCL8, CXCL9, DEFA1, DEFA3, DEFA5, DEFB1, DEFB103B, DEFB104A, DEFB4A, DKK1, EBI3, EDN1, EDN2, EDN3, EGF, ENDOU, EPGN, EPO, EREG, ESM1, FAM3B, FAM3C, FAM3D, FASLG, FGF1, FGF10, FGF11, FGF12, FGF13, FGF14, FGF16, FGF17, FGF18, FGF19, FGF2, FGF20, FGF21, FGF22, FGF23, FGF3, FGF4, FGF5, FGF6, FGF7, FGF8, FGF9, FIGNL2, FLT3LG, FSHB, GAL, GALP, GAST, GCG, GDF1, GDF10, GDF11, GDF15, GDF2, GDF3, GDF5, GDF6, GDF7, GDF9, GDNF, GH1, GH2, GHRH, GHRL, GIP, GKN1, GMFB, GMFG, GNRH1, GNRH2, GPHA2, GPHB5, GPI, GREM1, GREM2, GRN, GRP, GUCA2A, HAMP, HBEGF, HDGF, HDGFL3, HGF, HTN3, IAPP, IFNA1, IFNA10, IFNA13, IFNA14, IFNA16, IFNA17, IFNA2, IFNA21, IFNA4, IFNA5, IFNA6, IFNA7, IFNA8, IFNB1, IFNE, IFNG, IFNK, IFNL1, IFNL2, IFNL3, IFNW1, IGF1, IGF2, IL10, IL11, IL12A, IL12B, IL13, IL15, IL16, IL17A, IL17B, IL17C, IL17D, IL17F, IL18, IL19, IL1A, IL1B, IL1RN, IL2, IL20, IL21, IL22, IL23A, IL24, IL25, IL26, IL27, IL3, IL31, IL32, IL33, IL34, IL36A, IL36B, IL36G, IL36RN, IL37, IL38, IL4, IL5, IL6, IL6ST, IL7, IL9, INHA, INHBA, INHBB, INHBC, INHBE, INS, INS-IGF2, INSL3, INSL4, INSL5, INSL6, JAG1, JAG2, KITLG, KL, LACRT, LECT2, LEFTY1, LEFTY2, LEP, LHB, LIF, LRSAM1, LTA, LTB, LTBP1, LTBP2, LTBP3, LTBP4, MANF, MDK, MIA, MIF, MLN, MSTN, MYDGF, NAMPT, NDP, NENF, NGF, NMB, NODAL, NPFF, NPPA, NPPB, NPPC, NPY, NRG1, NRG2, NRG3, NRG4, NRTN, NTF3, NTF4, NTS, NUDT6, OGN, OSGIN1, OSM, OSTN, OXT, PDGFA, PDGFB, PDGFC, PDGFD, PDGFRA, PDGFRB, PDGFRL, PDYN, PENK, PF4, PF4V1, PGF, PLAU, PMCH, PNOC, POMC, PPBP, PPY, PRL, PRLH, PROK1, PROK2, PSPN, PTH, PTH2, PTHLH, PTN, PYY, QRFP, RABEP1, RABEP2, REG1A, RETN, RETNLB, RLN1, RLN2, RLN3, RNASE2, S100A6, SAA1, SAA2, SBDS, SCG2, SCGB3A1, SCT, SECTM1, SEMA3A, SEMA3B, SEMA3C, SEMA3D, SEMA3E, SEMA3F, SEMA3G, SEMA4A, SEMA4B, SEMA4C, SEMA4D, SEMA4F, SEMA4G, SEMA5A, SEMA5B, SEMA6A, SEMA6B, SEMA6C, SEMA6D, SEMA7A, SLIT1, SLIT2, SLURP1, SPP1, SST, STC1, STC2, TAC1, TG, TGFA, TGFB1, TGFB2, TGFB3, THPO, TNC, TNF, TNFRSF11B, TNFSF10, TNFSF11, TNFSF12, TNFSF13, TNFSF13B, TNFSF14, TNFSF15, TNFSF18, TNFSF4, TNFSF8, TNFSF9, TOR2A, TRH, TSHB, TSLP, TXLNA, TYMP, UCN, UCN2, UCN3, UTS2, UTS2B, VEGFA, VEGFB, VEGFC, VEGFD, VGF, VIP, XCL1, XCL2
